Paper: PMC11881607
Source: Rummagene, which extracts columns of genes from supplementary tables. Genes are given as human symbols even where the study used another organism, and not in the table's order.

Column: jaa-18-307.nxml-Table_2-E3_Ligase
Genes (12): CBLB, CUL4B, CUL5, FBXL19, FBXW7, ITCH, PRKN, RNF125, RNF128, SOCS1, TRIM21, TRIM31

Column: jaa-18-307.nxml-Table_2-Targeted_Molecules
Genes (7): CUL5, HMGB1, IL33R, IRS2, NLRP3, STAT6, TRPM2

Column: jaa-18-307.nxml-Table_3-Deubiquitinases
Genes (9): BRCC3, CYLD, OTUB1, TNFAIP3, USP10, USP17L2, USP21, USP25, USP38

Column: jaa-18-307.nxml-Table_3-Targeted_Molecules
Genes (6): BARD1, HDAC2, JUNB, NLRP3, TBX21, TRAF3
